Paper: PMC12186702
Gene lists read by software from the paper's tables and supplementary files (Rummagene). Names were converted to human gene symbols, whatever the organism studied; row order is not kept.

Column: mic-12-132-s01.pdf-1-Unnamed_2
Genes (9): FRS2, GPT, KCNH2, MCM4, MRTO4, NDC1, PIM1, PPIP5K1, UGP2
